Source: Rummagene, which extracts columns of genes from supplementary tables. Genes are given as human symbols even where the study used another organism, and not in the table's order.

Genes (8): APBB2, APOE, APP, GRN, MAPT, PSEN1, PSEN2, SORT1
Column: 13024_2023_684_MOESM1_ESM.docx-5-Gene
Caption: UK Biobank whole exome (WES; N = 454,756) and whole genome (WGS; N = **1**)  Additional file 1: Table S1. Characteristics of APOE Christchurch variant carriers and matched noncarriers in UKB European samples. Table S2. List of self-reported cardiovascular conditions included for analyses. Table S3. List of self-reported and primary care prescription medications used for analyses. Table S4. List of quantitative traits assessed for carriers and noncarriers. Table S5. APOE genotype of APOECh carriers and matched noncarriers. Table S6. Screening APOECh carriers for APOE protective variants and mutations reported for neurodegenerative disorders with a Mendelian inheritance. Table S7. Empirical p-values of binary traits. Table S8. Kolmogorov-Smirnov test of quantitative traits and PRS among all 36 carriers and matching controls. Table S9. Mendelian randomization of statin-adjusted apoB and AD. Table S10. Availability and overlap of APOECh carriers with brain imaging, metabolomics, and proteomics data. Table S11. Summary of phenotypic data availability for carriers and noncarriers. Table S12. Linear and logistic regression of HDL, LDL, CVD, and AD with PRS as a covariate between APOECh carriers and noncarriers. Figure S1. Selection of APOE Christchurch carriers and matched controls from the UK Biobank. Figure S2. Cumulative distributions of physical measures and Kolmogorov-Smirnov test results. Figure S3. Cumulative distributions of urine biomarkers and Kolmogorov-Smirnov test results. Figure S4. Cumulative distributions of blood biomarkers and Kolmogorov-Smirnov test results. Figure S5. Cumulative distributions of hematological traits and Kolmogorov-Smirnov test results. Figure S6. Cumulative distributions of lipid biomarkers and Kolmogorov-Smirnov test results

Paper: PMC10685495
